Paper: PMC12535230
Gene lists read by software from the paper's tables and supplementary files (Rummagene). Names were converted to human gene symbols, whatever the organism studied; row order is not kept.

Column: peerj-13-20106-s001.docx-0-Gene_Names
Genes (11): RPL23A WDFY4 NEU4 GRK3 TBCD NFKBID CCDC93 IQCE CIB1 RIPOR2 LRRC4B
